Source: Rummagene, which extracts columns of genes from supplementary tables. Genes are given as human symbols even where the study used another organism, and not in the table's order.

Genes (123): ABCA12, ACBD3, ACKR3, ACTG1, ADM, ALB, ALDH3B2, AP2B1, ARID5A, ARID5B, ARRDC3, ATF3, BANP, BCL2L11, BHLHE40, BNIP3, BNIP3L, BRAF, CBLB, CBX4, CDKN1B, CEBPD, CLK3, CNNM2, CXCR4, DBP, DCP2, DCTN4, DDIT3, DIP2B, DNAJC12, DUSP10, EFNA4, ELF3, ERO1A, EXD2, FBXO28, FBXO32, FLCN, FNDC3B, FOS, FOSL2, GADD45B, GPR146, GPRC5A, H3C4, H4C14, H4C6, H4C9, HSPA1A, HSPA6, ICAM1, ID2, IGF1R, IL1R1, IRF1, IRS2, ITPRIP, JUN, KDM3A, KLF10, KLF11, KLHDC7B, LCOR, LONP2, LOX, MAFF, MCC, MKNK2, MTHFD1L, MYO10, NDRG1, NFX1, NIFK, NR1D1, NR1D2, OVGP1, PCDH1, PDK1, PER1, PFKFB4, PGK1, POFUT4, PPP1R15A, RABGGTB, RHOH, RIPK2, RNF111, RNMT, RORC, RSRC2, RSRP1, SCD, SEC31A, SERTAD3, SGMS2, SLC25A38, SP1, STOM, TCP11L2, TLK2, TMEM45A, TMTC1, TNF, TNFAIP3, TRIB1, TRIB3, TRIO, TUFT1, UTP25, VEGFA, WARS2, ZBTB10, ZBTB2, ZBTB21, ZFP36, ZFP36L1, ZFY, ZHX2, ZMAT4, ZMYND8, ZNF395, ZSCAN31
Column: supp_rrt061_rrt061supp.docx-0-GeneName
Caption: Supplementary Data

Genes (40): ABT1, AGPAT3, AIF1L, B4GALT5, BFSP2, BLMH, C1QTNF6, CAPG, CARD19, CHCHD6, CHCHD7, CHST8, CNOT6, DGKZ, GATA4, GGA2, GMIP, GNB1L, ITPKA, KLK8, LYNX1, MTERF2, NEK3, NFE2, NXF2, OLFM1, PELI3, PHTF1, PPARG, PPP1R10, S100A13, SHANK2, SLC30A3, SNN, TMEM51, TNNI3, TPM3, TSPAN3, ZNF219, ZNF780B
Column: supp_rrt061_rrt061supp.docx-1-GeneName
Caption: Supplementary Data

Paper: PMC3823782
